Paper: PMC4476106
Source: Rummagene, which extracts columns of genes from supplementary tables. Genes are given as human symbols even where the study used another organism, and not in the table's order.

Column: srep11549-s1.pdf-4-none
Caption: Supplementary Information
Genes (7): ST8SIA6 COL9A3 ITM2A LTBP4 PLPP1 C7 SPARCL1
